Paper: PMC9695783
Gene lists read by software from the paper's tables and supplementary files (Rummagene). Names were converted to human gene symbols, whatever the organism studied; row order is not kept.

Column: pharmaceuticals-15-01370.nxml--Parameters
Caption: It was found that low-activity AS patients had elevated levels of IL-2 and IL-17E/IL-25 (**Table 8**)  Serum cytokine level (pg/mL) in activity-driven AS patients (Ме (С25–С75))IL-1βIL-2IL-4IL-5IL-17AIL-17E/IL-25IL-17FIFN-γTNF-α
Genes (5): IL4, IL17F, IL2, IL5, IL17A
